Paper: PMC12321871
Source: Rummagene, which extracts columns of genes from supplementary tables. Genes are given as human symbols even where the study used another organism, and not in the table's order.

Column: fphar-16-1587858.nxml-TABLE_3-Gene_ID
Genes (6): BIRC6, CAMK2D, DDB1, ECHDC1, HK1, UBA6
